Paper: PMC11697931
Source: Rummagene, which extracts columns of genes from supplementary tables. Genes are given as human symbols even where the study used another organism, and not in the table's order.

Column: 12951_2024_3021_MOESM1_ESM.xlsx-Sheet1-DEGs_from_CRISPR-Cas9_library_screening
Genes (390): IARS2, PLA2G1B, TRIM26, RUNX1T1, H3C13, ICMT, S100A13, ISCA1, C15orf62, DHX38, PRKRIP1, RANBP17, ZNF429, POSTN, SELENOH, ZBTB42, USP28, CITED1, COPS9, METTL14, NOS1AP, GSPT2, OGDH, IFFO2, RBM28, HNRNPD, TMPRSS11A, PTS, CENPL, PHETA2, SERPINE3, DCAF10, LRRC49, DTX4, KCTD14, ASB6, STXBP1, KIF5A, TMPRSS3, TRIM49D1, DR1, NBEAL2, MYOM2, NSD1, OTOA, SMAD7, THOC5, KRT79, CARD6, BICRA, IFT52, FLVCR1, NEUROD4, SOS1, L3MBTL2, TEPSIN, MCM3, LGI2, CKM, ACSL6, MET, RPRML, CPLX1, MAGEE1, CRYGC, APOL3, KIF16B, SLX4, DCAF6, ATP5IF1, ABI2, LRRC74A, TPD52L2, SORBS2, SLC28A3, DNAJC22, ANKRA2, ASAH1, AOC1, PATE3, RPA4, PFDN1, ARPC1A, BAG6, SUCO, RAB3D, MGAT5B, STK32A, RFESD, PAXBP1, LIN52, HMX2, PLAAT4, ZNF862, ZFP14, AMOT, SPAG7, PCARE, DENND6A, VN1R2, REPS2, ENTREP3, RAD51AP1, MEMO1, DNMT3A, OR13F1, CGREF1, PARP4, ZAN, CALCR, KAZN, MMP26, STAB1, SLC22A1, RPTN, BEX1, CDK7, RFPL4A, BTBD3, ZNF358, SMIM9, PLD5, ACSM2B, ACOT4, C2orf81, TOR1AIP2, MSANTD3, SSX7, CEP170, TIMM13, TENT2, PDSS1, NTMT1, HYAL4, MIDN, TDRD5, ASIC2, MYO16, LRRC2, C19orf84, RIMOC1, NPTN, PHLDA2, BTBD18, SLC35B2, RNF41, STAT6, TEX101, GPR119, PCID2, HIGD1B, SERPINA2, BIN3, ZNF804A, CLHC1, ZNF585A, ALDH3B2, CSMD2, ZNF660, PKMYT1, LDB1, NELL1, PRICKLE1, RTKN, WDR13, CIDEA, SLC6A18, AURKA, CIMIP4, NEDD1, RARRES1, DHX9, HPSE, CCN1, ACTR3C, OPN4, FAM194C, PHF21B, MICALL2, THSD7B, CPNE7, SVIL, UCHL5, CHST15, MIDEAS, SPEM1, C3orf80, RTCA, ZBTB14, ABCA2, SCX, PRICKLE3, MTNR1A, TERT, ANKRD28, OR1N1, NEK4, TFEB, LMBR1L, IL10, BBOF1, HAVCR2, NPR3, ADIPOQ, KLHL32, PASK, FLRT2, OSGIN2, ZDHHC8, RGS7BP, POU2AF3, LRRC27, CCDC116, ADAMTS16, MYL12B, ATF3, NSUN6, EN1, SLC9C2, TMEM61, OR2Y1, PUS10, TXNRD2, RGS3, BCO2, ELAC2, ZNF10, OSBPL6, SPATA31D3, SIGLEC12, MANSC1, CD63, RAD51D, GALC, ADCK5, DYNC1LI2, SCNN1G, HDHD5, MOV10, CUBN, WEE1, SUZ12, GPER1, MAPK8, SMARCD2, CPM, SGO2, MSL3, SLC2A14, EXO1, ANLN, TNFRSF6B, FBXO40, MBIP, EPHB2, UBXN10, C12orf71, CABLES1, ADGRV1, KCNC4, SIRT2, ANKS1B, MAGEC1, RAB7A, ZFPL1, DCK, ASAP2, BBS2, CLDN4, PRICKLE2, PPFIBP2, TCTN2, RIT2, HAUS7, SIGLEC15, DPF2, MFAP2, TRAIP, TMEM51, TMEM121B, CCDC172, ZPBP, SEC16B, SHISAL2B, LHX2, LAT, C1QTNF4, PACRG, MITF, VTN, NSUN3, PLAGL1, COA4, RARB, UQCRB, GNA14, GDPD1, COX18, NKX6-1, TSPAN33, NACA2, EMP2, PSMG2, SON, FLG2, FOLR2, CYLC1, TRPM6, GALT, CCP110, MOSPD2, ZNF385B, PXDC1, LYL1, NDRG2, TRPC4, MUTYH, C11orf24, CAPN6, HMGCS1, GLIPR1, ARSK, LRRC19, HINT3, PLCB3, KDSR, UBE2Q2, CLDN8, OR5AR1, TRIML1, ESYT1, TTC39C, ZNF385C, NDRG4, HPGD, TTC36, TEX13A, SLC30A4, ARPC5, UBE2H, JOSD1, TPTE2, ZNF473, PAK3, ASPDH, RNF13, PLSCR5, FASTKD2, HOXA13, CKAP2, LPAR3, ATP1B2, UBXN11, MCM3AP, FAM228B, IMPA2, SBK1, ZNF791, RNH1, TTLL11, TTC4, PSEN1, PCDH10, TRPV1, CHMP4B, TAS2R20, TENM4, NRIP3, ALPG, RGPD5, PURB, EZH1, WHRN, KCNA3, RAG2, ALYREF, MAN2A1, ATL1, YAF2, CRAMP1, FSCN2, ADAD1, PPIC, NOL4, MAP3K15, SMCO2, HRH1, SYCE1, CORO2B, PDLIM7

Column: 12951_2024_3021_MOESM1_ESM.xlsx-Sheet1-Genes_in_intersection
Genes (68): CPLX1, NEDD1, TRIM26, STXBP1, UBXN11, STAT6, ABCA2, PSMG2, ANKRD28, BBS2, SON, NPTN, OGDH, KDSR, S100A13, IFT52, MCM3AP, DPF2, HMGCS1, LRRC27, PCDH10, PAXBP1, TTC39C, FAM228B, SMARCD2, TTLL11, RAB3D, PRKRIP1, BTBD3, ACTR3C, PHF21B, RTKN, IARS2, ZNF429, PTS, CHMP4B, DNMT3A, RNF13, SVIL, RGS3, REPS2, BAG6, NBEAL2, MIDN, TXNRD2, TCTN2, ANKS1B, NEK4, WDR13, ZNF385B, USP28, ZNF791, ASAP2, BIN3, RBM28, KIF16B, SOS1, EZH1, NSUN3, CEP170, DYNC1LI2, FLVCR1, SIRT2, UBE2Q2, CABLES1, METTL14, MICALL2, TPD52L2

Column: 12951_2024_3021_MOESM2_ESM.docx-2-Gene_stable_ID
Genes (23): CLTA, SERF2, NUPR1, TRIB3, RPS2, RPL34, EEF1G, GOT1, TMSB10, TMED3, ARHGDIA, CALR, PHB1, FAU, STUB1, VWA1, MRPS34, PTPMT1, NHERF2, IER3, E2F1, PLAAT3, STARD10

Column: 12951_2024_3021_MOESM2_ESM.docx-2-Gene_name
Genes (24): NUPR1, SERF2, RPL34, STUB1, TMED3, RPS2, NHERF2, VWA1, ARHGDIA, PTPMT1, GOT1, MRPS34, EEF1G, CALR, CLTA, TMSB10, STARD10, IER3, E2F1, PHB1, NBL1, FAU, PLAAT3, TRIB3
